Gene lists read by software from the paper's tables and supplementary files (Rummagene). Names were converted to human gene symbols, whatever the organism studied; row order is not kept.

Genes (7): IL4, IL6, IL13, IL1B, IL10, CXCL8, IL1A
Column: 401_2025_2955_MOESM1_ESM.docx-1-CTE; 401_2025_2955_MOESM1_ESM.docx-2-CTE; 401_2025_2955_MOESM1_ESM.docx-3-CTE

Genes (8): IL1A, IL4, CXCL8, LTA, IL6, IL1B, IL13, IL10
Column: 401_2025_2955_MOESM2_ESM.docx-0-CTE; 401_2025_2955_MOESM3_ESM.docx-0-CTE; 401_2025_2955_MOESM3_ESM.docx-1-CTE

Paper: PMC12634763
